Source: Rummagene, which extracts columns of genes from supplementary tables. Genes are given as human symbols even where the study used another organism, and not in the table's order.

Genes (27): ARHGEF17, BPNT2, CCND2, COPS5, CSPP1, EVA1C, EXOC3, FAM168A, FCHSD2, FGF23, FGF6, IFNAR2, MCMDC2, MIS18A, OLIG1, P2RY2, P2RY6, PAXBP1, PPP1R42, RELT, SLC9A3, SYNJ1, TGS1, TIGAR, TLE4, TMEM68, URB1
Column: 12711_2020_571_MOESM3_ESM.xlsx-Sheet1-Gene_Breed
Caption: After calculation of the within-breed DCMS statistics for 105,**3**  Additional file 3: Table S3. Mutual genes identified among breeds

Genes (264): ABHD12, ACAA2, ACSF3, ACSS1, ACTR1A, AGTRAP, AKAP3, AKR1C3, ALG10, ANKRD11, ANKRD16, APMAP, AQP3, AQP7, ARFGAP1, ARHGEF17, ASB13, ATG16L2, ATP1A2, ATP1A4, ATP6V1E1, ATPAF2, B3GAT1, BAG1, BCL2L13, BID, BIRC7, BNIP1, BOD1, BPNT2, BRD9, C1orf167, CALML5, CARD10, CASQ1, CCDC60, CCND2, CCPG1, CD93, CDH15, CECR2, CEP72, CHCHD7, CHI3L2, CHIA, CHMP5, CHRNA4, CLCN6, COL20A1, COPA, COPS5, CRH, CRYZL1, CSMD3, CSPP1, CST7, CYP4F2, DBI, DCAF16, DCAF8, DDX28, DDX56, DNAAF4, DNAJB13, DNAJC28, DONSON, DPEP3, DUS2, DYRK4, ELMO3, ELOVL3, ENTPD6, EPHX1, EVA1C, EXOC3, FAABTP, FAM110B, FAM168A, FBXW4, FCAMR, FCHSD2, FCMR, FGD6, FGF23, FGF6, FGF8, FHOD1, FOXA2, GAB1, GALNT8, GART, GBP2, GBP4, GBP5, GBP6, GDI2, GID4, GLRX, GOLM2, GPR157, GPR21, GPR52, GPR85, GSDMC, GTF2B, GYPA, GYPB, HAS2, HPS6, HSPB8, IBTK, IFNAR2, IGSF8, IL10RB, IL24, JAKMIP1, KCNA6, KCNIP2, KCNJ9, KCTD19, KDM5B, KIZ, KYAT3, LCAT, LEFTY2, LRRC10B, LRRC8B, LYN, MADD, MCMDC2, METAP2, MFNG, MIS18A, MOS, MRAP, MRPL48, MTHFR, MYBPC3, NCAPG, NCSTN, NDUFA12, NDUFA9, NET1, NFKB2, NFX1, NGF, NHLH1, NKX2-2, NKX2-4, NKX2-5, NOL6, NOLC1, NPBWR1, NPC1L1, NPM3, NPPA, NPPB, NR2C1, NUDCD3, OGA, OGDH, OLIG1, OR6C75, OR6C76, OR8G5, P2RY2, P2RY6, PAAF1, PAX1, PAXBP1, PEA15, PEX19, PHF3, PHLDA1, PIGR, PITX3, PLAC8L1, PLAG1, PLEKHB1, PLEKHG4, PPFIBP1, PPP1R12A, PPP1R42, PPRC1, PRDM2, PRKAB1, PSAT1, PSKH1, PSMB10, PSMC3, PTP4A1, PYGB, PYGO1, PYURF, RAB6A, RAD51AP1, RAPSN, RB1CC1, RELT, REP15, RGS10, RPS20, SAXO4, SERPINB12, SERPINB13, SERPINB4, SGK3, SLAMF6, SLC10A2, SLC12A4, SLC16A3, SLC22A31, SLC2A5, SLC39A13, SLC68A1, SLC9A3, SLC9A5, SMARCA5, SON, SPI1, SPINK4, SPSB1, SRP54, SRP9, STRBP, SYK, SYNDIG1, SYNJ1, SYT10, TASOR2, TGS1, THBD, TIGAR, TIGD2, TLE4, TMED4, TMEM208, TMEM225, TMEM37, TMEM63A, TMEM68, TPPP, TRIM55, TSN, TUBAL3, UBAP2, UBE2R2, UCN3, UCP2, UCP3, URB1, USP18, USP44, VANGL2, VEZT, VSX1, VWA5A, XKR4, XRN1, XRN2, YOD1, YTHDF1, ZFP36L2, ZMIZ2
Column: 12711_2020_571_MOESM2_ESM.xlsx-Additional_file_2-GeneSymbol
Caption: After calculation of the within-breed DCMS statistics for 105,36**2**  Additional file 2: Table S2. Full list of protein coding genes identified (using UMD3.1 genome assembly) from the genomic regions under putative selection. The 1st column represents the abbreviated name for each breed, and the 6th column represents the number (ID) of significant genomic region under putative selection (within each breed) and the rank of each gene within that region (i.e. the value 1 represents the closest gene to the most significant SNP within each region)

Genes (31): ACAA2, ACSS1, ASB13, BPNT2, COPS5, CRH, CSMD3, CSPP1, CYP4F2, DCAF8, ELOVL3, FAM110B, FCHSD2, FGD6, FOXA2, GBP2, GBP4, GBP5, GBP6, HSPB8, PEA15, PPP1R12A, PRDM2, PYURF, SLC10A2, SLC16A3, SLC39A13, SPSB1, TIGD2, TMEM37, ZFP36L2
Column: 12711_2020_Article_571.nxml--Candidate_gene_rank
Caption: Genotype data of Swedish cattle breeds obtained with GeneSeek® Genomic Profiler High-Density Bovine **1**  Descriptive statistics for the studied Swedish cattle breedsFNCSMCSHFSRCSRP

Paper: PMC7487911
